Source: Rummagene, which extracts columns of genes from supplementary tables. Genes are given as human symbols even where the study used another organism, and not in the table's order.

Genes (890): A4GALT PYGM SPATS2 PGR NUDT4 RNF150 ERRFI1 JUP ZNRF2 APLF RBMS3 NOMO1 ZNF544 RHOBTB1 SFRP4 HSPA1B NHLH2 CSMD3 RGL1 SLC22A5 SPATA18 SLC16A3 EDIL3 IMPA2 EPM2A PDZRN4 MAOA ZBTB46 ANTXR1 LCA5 MEGF10 CDH11 LRRC7 PAK3 DPP6 CKMT2 MAPK4 MN1 BMPER SPTBN4 SDC2 KIF21A IGFBP6 ACTA1 GYS1 SYPL2 LPL GOT1 SPSB4 LRRC20 SH3BGR ABRA MPP2 TNFRSF19 SLC25A4 LPIN1 ALDOA ATXN7L2 MAP3K7CL IQCJ-SCHIP1 FLRT2 NRG1 NODAL PGM1 ALDH1L1 KREMEN1 BSG ZNF711 FNDC5 LRRC23 SLC9A2 SAR1B SLC7A2 SGMS2 KCNH8 ADAMTSL1 DKK2 RASA4 SOX7 OAF TP53I3 TMEM233 YPEL1 TP53INP2 CCR3 COL21A1 SGK3 UGT3A1 CYB561D1 MDH2 SMTNL2 ASB10 BNC2 COL10A1 PCDHGA1 SIDT1 PFKFB2 NIN PRSS12 FHL3 LSP1 NRK SLC1A4 DCLK1 TRPM3 GOT2 EML5 NOVA1 FBXO40 PLA2R1 MYADML2 IGSF11 CSMD1 ARG2 KIF1C ETS2 KYNU PLSCR4 TPM2 PKIA TMEFF2 MRAS PCBP3 CERKL EIF2AK3 AMY2B VSTM4 DCLK2 SLC3A1 EML6 THSD4 IDI2 ANK3 CNN3 NUDT14 RGS13 PTCHD1 IL18 PTGFR TSHZ3 NFATC2 COL24A1 STXBP5 EIF2B3 SVEP1 CUEDC1 KCNJ16 FAS ATP8B4 CAV1 ACACA NOMO2 PTGFRN BZW2 ARHGAP28 CNTN3 RELN TECRL TUBA4A MT1X TOM1L1 MYEF2 COX6A2 TACC2 GRAMD1B GRIK4 BLVRB HEY2 ITGA10 NCKAP5 ST8SIA5 WBP1L SCD5 TBC1D1 FBXL20 DDX59 EFNA5 MYLK4 VGLL2 CALCRL NOSIP SMCO1 LGR4 GAB3 NUCB1 PREPL TUBA1A CNTN5 UBAC1 LGR6 CIMAP1D SMAP1 FAT4 MYBPC2 ANKRD9 BIN1 TANGO2 CALCOCO2 SUPT3H SCP2 CUX2 NOL3 PLAG1 FLII CSTF3 GXYLT2 ACSL1 HOOK1 SBSPON NCAM1 C1orf21 RGS3 SLC39A10 GPC3 COL4A6 GPR39 FXN SUSD4 ZNF273 SPEG FSIP1 ZFPM2 PLIN2 SLIT2 ELN RNF34 MAP4 GPC5 MYH8 NEDD1 PPP1R14C VDAC1 SYNPO RORC ATCAY ANKRD1 SLC44A3 NOTUM PROM1 LMO7 MIB2 ATP1B1 CYP27A1 DAAM2 C1orf105 MYLK3 MPP7 RILP ABCC1 FAM174B PARVB GABRB2 STOM FABP3 HPSE2 ATP2A1 TENM2 PGK1 ACO2 ITGB4 CASQ2 NPHP1 KIF2A SGCE SEC14L5 TFRC MIMS1 FBLN1 CCDC85A GHR DOCK4 TPI1 SYNE1 ALPK1 PIR SORBS2 ZNF385C ADAMTS20 TTC8 PARP15 SLC35E4 FGD6 EMCN GADD45A DAPK1 MAN2A2 MYH7 CDC42EP3 NABP1 CAMK2G HYAL4 EEPD1 SORL1 DUSP3 CACNG8 CHCHD3 SH2D1B EYA2 PDLIM7 DNAJB1 GREM2 MAP4K1 PLXNA3 FREM2 SF3A3 NRCAM IPO13 RTN4IP1 SFXN4 DAPP1 KIF20B MAGED1 SLC2A4 ARHGEF6 SQSTM1 ZNF423 PLXNB1 NDUFS7 ST6GAL1 SESN3 NWD1 VAT1L STRADB SLC16A1 GRM8 MYOM1 ARHGAP42 GULP1 TPST2 MLLT3 NUP210L HSPA4L CKM NAA40 CHRNA1 ARAP2 ATRNL1 ZFP82 CPT1A CIMIP2B GALNT7 LDHA CDKN2A MORN4 SLC25A12 SYNM PPARA BICD1 FXYD7 FGFR2 MDH1 CAPN9 FST BMAL1 PSTPIP2 SNTA1 OPCML NTRK3 MAMDC2 MUSK CRISPLD1 EFCAB7 LTK FAT1 ATP2B2 COQ9 ARHGEF2 RBM20 KCNJ3 MAVS RPL3L RNASEH2B LPAR1 PPM1E SNX7 RAI14 CYBRD1 WDHD1 NBPF14 ADARB1 PRMT2 SNX1 MTHFD1L COX7B MSRB3 GLI3 CAB39L TFCP2 GADL1 HSPB7 TRAPPC9 NOS1 PAMR1 CALML6 DNAJB6 FSD1L DCN PERP AAMDC FDXR UBE2B NDUFB9 XKR6 ELAVL2 MAP2K6 ABCA8 CSPG4 HSPA8 RBFOX2 SLC25A27 DAP ME1 EDA2R XIRP1 AKNAD1 PTK2B MYLK2 MYH3 FOSB PGP NFKB2 PIP5K1B DNAH3 IGFL4 NAV3 FGF9 CLCN5 VIT TENM4 LYRM2 GSN TMEM164 BRIP1 MYH10 CPE PLIN4 LMO1 SLC22A15 SLC41A1 CD59 GPR157 TP73 IRS2 SLC22A23 RPS6KA5 OPLAH SUCO GAPDH AKAP9 WWP1 HHATL E2F3 SCN5A NRP1 HSF4 MYLK COBLL1 SRGAP3 SAMM50 FGF2 DUSP26 PCDH15 CLSTN2 CD28 ITGBL1 LIMA1 PPARGC1B HOGA1 NR4A1 AGPAT3 TP63 GLI1 PDE5A ST3GAL1 PLCE1 PGPEP1L NRXN3 IGF1 SYNGR1 PAPLN CMYA5 GABARAPL1 MTUS2 PEBP4 DHRSX STON2 RALYL UCP3 LRRC3B RNF157 COX10 GALNTL6 LMOD2 RFX8 CLIC5 SLC35F1 NNT EPS15L1 KLRG2 ENO3 VIM PFKFB1 EPB41 EPB41L4B ANP32B NMNAT1 MOB3B FAT2 NAIP TBC1D32 FTCDNL1 KHDRBS2 ZNF385D B3GALT5 ITGA9 LRP1 HMGN1 RAD23A AOX1 IDH2 SCPEP1 UBE2O LRRC2 PLXNB2 KLF5 AQP4 IFITM10 TNFRSF21 L3MBTL4 TIPE3 PARD6G IL31RA RASA4B THSD7A ARRDC2 C1orf167 CD38 BOLA3 NOTCH2 SELENBP1 UBE2D1 BLNK ZNF436 MDM2 FAM184B GDNF NDST4 GALNT13 COL5A1 DCDC1 RYR1 MYOZ1 TRIP10 NUMBL UBC ABCC4 CTSC GPC6 KANK2 LITAF SIVA1 C19orf12 RALGPS2 PTP4A3 ATP1A4 COX7A1 CYP2J2 DNAH8 PNPLA3 SLC16A10 MAPK12 MYH2 B4GALNT3 AR SREBF1 OBSCN TNNT2 ST8SIA2 CHRND TWIST1 EEIG2 ATP1B4 EEF1A1 HMBOX1 KCNT1 PTPRD TMEM200A GPT2 LGR5 MTSS1 TRIM63 ARMC2 RNF128 EPHB1 ASTN2 RELT PRKCA FAM151A ZNF662 KCND3 EMC3 LAPTM4B ABCG2 COX14 ARHGEF10L SGTB EFEMP1 LRTM1 HSPB6 ZNF568 STAT3 GPI PTPRF BRICD5 SLC29A1 DCXR PHEX CHSY3 SMCO2 CHRNG CYP1B1 PNMT ESRRA ACTC1 SCG2 PTPN21 SYNE3 CFH GPR135 HDAC4 IDE SMPDL3A KRT80 SLC4A10 PPP1R27 EPB41L3 ERBB3 OPTN VAV3 ASB15 PRKD1 MACROD1 VWA8 CHCHD10 ANKRD52 NREP GBX1 NKAIN1 TPM1 ITSN1 TLL1 LAMA2 RPS6KA6 MKX SIMC1 NPR3 PPP1R3C ARHGAP36 TTN MID1IP1 CHAF1B CTTNBP2 INSR PLIN5 MED12L FAM13C RAB12 SLC35D2 FREM1 RYR3 ROBO2 RNF122 EPHA3 AIG1 PLN SEZ6L SAMD3 COL19A1 SLC16A2 SIK2 ADAMTS9 PRR16 MICAL3 S100A10 ASB2 SLC35F2 PARM1 RGS2 SLC47A2 PPP1R1A PPP2R2B BTNL8 CCDC39 RAB11FIP1 NT5DC1 HS3ST2 DGKB RBM38 SLC44A5 PKM PIEZO2 FBP2 GOLGA8A RGS17 RNF114 RAPH1 HMGN5 FHOD1 HNMT GLRA1 BCL6 KLHL2 ACADVL PTPN3 KLHL30 MAOB LDB3 EGLN1 GFOD1 CLUH MYL6B ABLIM1 HK1 RUNX2 ZDHHC14 ZNF562 ROS1 TCAP SLC36A2 BCKDHB PROS1 AKAP19 RTN4RL1 TSPAN9 HRH1 SGSM2 XYLT1 NUDT19 ATF7IP2 CYTH1 SPON2 EEF2K SLC4A3 CS STK25 SPAG6 SH2B2 NRG4 CLEC2B ISCA1 MMP2 SLC24A2 BTG2 LMO2 PLA1A DNAH11 CNTN4 ITIH4 KCNMB4 NETO2 TIAM1 HOOK2 STAU2 LIPJ HCN1 PCDHB14 PLEKHA5 DYNC2H1 ATP8A2 KY MAGED2 PAIP2B BANK1 AIMP2 PCDHGA10 ZNF667 FHIT FBXO32 TINAG DACT1 CCDC8 ODC1 IDI1 ZCCHC2 TENM1 NPNT PCGF5 ITGA3 MRC2 PHYHIPL POLR2A PDE4A TOX2 NMRK2 SLC25A25 GLDN SLC19A2 PDGFC MLXIP CNKSR1 VEGFA CNRIP1 RCSD1 RNLS HS3ST3A1 MYH1 DZIP1 PCDHGB6 KEAP1 LRP1B BEST3 RUNX1 TECR SEMA4B DLEU7 MYL2 CDKN1A ZNF135 GALK2 BARD1 ACADL FGF14 PPTC7 EBF2 CLDN1 ABLIM2 ITGB8 SAMD4A PEX5L BOC WIPI1 ADAM23 P2RY6 PABPC4 MARCKS EVC2 MYOT SEMA3C CEP85 MKNK2 SLC4A7 OLFML2A VWA5A SESTD1 SH3RF3 KCNJ12 PLEKHH2 PLEKHA2 ADAMTS7 ACACB PDE4D MFAP5 TRIM38 STK33 NRXN1 MYOF CRHR2 IGFN1 COX11 CCDC69 TMEM143 ZYG11B OGDH G0S2 STK32A VSIG10 CCDC63 HSPA1A COL28A1 RIMS2 ASB18 GLUL CES3 ABI3BP TNR SRRM4 BCO2 KCNK2 ALPK3 JAM3 CHODL ASAP3 MBP DIAPH2 CTNNA2 PHLDB2 SAMD12 CCSER1 CDC25B SLC2A1
Column: 41467_2026_76476_MOESM3_ESM.xlsx-Supp_Data_8-Supplementary_Data_8_933_genes_significantly_differentially_expressed_in_Cluster_X_compared_to_other_myonuclear_clusters; 41467_2026_76476_MOESM6_ESM.xlsx-Fig_6e-Fig_6e

Genes (188): FOSB PLCB4 CHRNG SH3BP5 RTN4 CHRNA1 MGLL LMBR1 SLC35F5 MAML3 ZEB2 BMP2K ARMH4 AEBP2 DAPK1 TMEM140 PBXIP1 ANKRD10 EFNA5 PLPP7 GIPC2 FAM13C ODC1 ARHGEF2 LRTM1 FOXO1 WASF2 ZMAT3 WSB1 SESN3 GADD45A OSBPL6 MAP3K7 KCNN2 KLHL33 MYO10 NAV3 ZC2HC1A PHLDB1 PHACTR2 ADAMTS1 STXBP4 RB1 CDKN1A NCAM1 CBLB FAT1 SIDT1 FREM2 CDC42EP3 C2CD5 CPE GSN GSE1 CPEB2 IER5 PLEKHA1 HSPA5 DNAJB2 SRPK3 RUNX1 UCK2 ARHGAP42 INPP4B PPM1E AKAP11 UTRN ARHGAP28 TET2 DCLK2 CHRND CSPG4 SPTBN1 HSPB3 RPS6KA5 ANKRD44 GLI3 CNTFR ANXA5 ABLIM1 PIK3CA TRPC4 TMOD3 CCN1 PDE5A PPP1R15A SPTAN1 CTDSPL DDB1 APP LITAF NPNT PLPP1 ADGRE5 ERRFI1 PTPRD PIK3R3 PLS3 TUBB6 PJA2 KLHL29 PTEN ARHGEF12 SLC12A4 SYNE1 ZEB1 ANXA2 MAML2 H3-3B FST AMOTL1 KANK1 PTPRK MAST4 ACTN4 PLEKHA5 MAP3K7CL MIA2 LAMA2 FOS NOTCH2 MYH3 MYOG SLC44A1 EDA2R CASQ2 SORBS2 SCHIP1 ABHD18 MIGA1 NEDD4L MAP3K20 PARD3 CUX2 DGLUCY OSBPL8 MYL6 RPLP1 CDC14A SPRED1 ATP13A3 FNDC3A NEGR1 NKAIN2 RNF217 MYLK MED12L CMIP PAM AGMAT FLRT2 SLC9A9 CAMK2D POPDC2 GAREM1 PPFIBP1 ITGA9 NBEA LPAR6 RIOK3 SESTD1 MT-ATP6 LDLRAD3 ROR1 EGR1 ARHGAP24 ARHGAP32 FAM13B ANXA1 KLF5 GNB1 MYOF WWTR1 TENM3 SLC16A10 CNN3 PTPN12 SH3PXD2A JUN CAPN2 PLXNA2 DPP6 KLC1 FAM13A PPFIA4 NPAS3 MDM2 CD82
Column: 41467_2026_76476_MOESM3_ESM.xlsx-Supp_Data_9-Supplementary_Data_9_Marker_genes_shared_between_mouse_Meg3_and_Ankrd1_myonuclear_populations_and_human_cluster_X_identified_by_snRNAseq

Genes (15): ANKRD33B FSD1L TMEM178B LUC7L2 IQSEC1 ASTN2 DIPK1A GAB1 PRKD1 IL7 SGCE PPFIBP2 IQGAP1 MAMDC2 LRRTM3
Column: 41467_2026_76476_MOESM3_ESM.xlsx-Supp_Data_9-Unnamed_1

Genes (16): CACNG1 ERBIN MAP3K14 SNTB1 NFIB MT-CO1 PDZRN3 FRAS1 SLC24A2 LTBP1 KY CHRNB1 KCNN3 MT-CO3 CCDC85A MUSK
Column: 41467_2026_76476_MOESM3_ESM.xlsx-Supp_Data_9-Unnamed_2

Genes (31): DNAH11 COL19A1 ELAVL2 CERKL LRRK2 CUX2 TNNT2 KLF5 HMBOX1 RARB ATP8A2 MDM2 GYPC ESF1 TNR TENM2 WFDC10B SUSD4 BRMS1L MYH8 RMDN2 MAP3K7CL CPPED1 PDE7B SLC44A5 ST7 ASTN2 CDH1 LRRC28 EFCAB7 COL24A1
Column: 41467_2026_76476_MOESM6_ESM.xlsx-Fig_7a-Fig_7a

Paper: PMC13542076
